Paper: PMC4264159
Source: Rummagene, which extracts columns of genes from supplementary tables. Genes are given as human symbols even where the study used another organism, and not in the table's order.

Column: ijms-15-20117.pdf-0-Gene
Genes (7): ACAN, BMP2, COMP, GAPDH, RUNX2, SOX9, SPP1
